Gene lists read by software from the paper's tables and supplementary files (Rummagene). Names were converted to human gene symbols, whatever the organism studied; row order is not kept.

Genes (2101): A1CF, A2M, AASS, ABCA4, ABCB5, ABCC1, ABCC4, ABCC5, ABCC9, ABCG2, ABHD18, ABI2, ABLIM1, ABLIM2, ABTB1, ABTB2, ACACA, ACAD9, ACADS, ACBD3, ACE, ACE2, ACO2, ACOX3, ACSF2, ACSF3, ACSL1, ACSL6, ACTA2, ACTB, ACTG1, ACTL6B, ACTN2, ACTR10, ACTR1A, ACTR1B, ACTR8, ADAM10, ADAM11, ADAM19, ADAM28, ADAMTS18, ADAMTS20, ADAMTS9, ADCK1, ADCY1, ADCY3, ADCYAP1R1, ADD1, ADGRB2, ADGRL2, ADGRL3, ADGRV1, ADH1A, ADH5, ADK, ADRA1B, AEBP1, AFDN, AFTPH, AGA, AGAP3, AGBL4, AGFG2, AHCTF1, AHI1, AHSA1, AICDA, AIDA, AIFM3, AIG1, AK9, AKAP13, AKAP9, AKR7L, ALCAM, ALDH1A2, ALDH1L1, ALKBH8, ALPK1, ALYREF, AMBRA1, AMD1, AMER2, AMFR, AMMECR1, AMOT, AMOTL2, AMPD2, ANAPC4, ANAPC5, ANAPC7, ANGEL2, ANGPT1, ANGPTL8, ANK1, ANK2, ANK3, ANKAR, ANKH, ANKHD1, ANKIB1, ANKRD11, ANKRD13A, ANKRD28, ANKRD44, ANKS1A, ANKS1B, ANKS6, AP1B1, AP2A1, AP2A2, AP5B1, APAF1, APBB2, APBB3, APC, API5, APLP2, AQP1, AQP4, ARFGAP2, ARFGEF1, ARHGAP12, ARHGAP17, ARHGAP23, ARHGAP26, ARHGAP32, ARHGAP33, ARHGAP42, ARHGAP44, ARHGAP45, ARHGEF1, ARHGEF12, ARHGEF18, ARHGEF2, ARHGEF28, ARHGEF33, ARHGEF38, ARHGEF5, ARID1A, ARID1B, ARID2, ARID4A, ARID4B, ARID5B, ARMC8, ARPC1B, ARPC4, ARPP21, ARRB2, ARRDC3, ASAP1, ASAP3, ASB5, ASCC1, ASPN, ASPNAT, ASTN2, ATAD2B, ATAD5, ATCAY, ATF7IP, ATG14, ATG2A, ATG4A, ATG4D, ATM, ATP10B, ATP10D, ATP11A, ATP11B, ATP11C, ATP13A2, ATP13A3, ATP13A4, ATP1A1, ATP1A2, ATP2A3, ATP2B1, ATP2B2, ATP2B3, ATP2B4, ATP4A, ATP5F1A, ATP5F1B, ATP5MC3, ATP5PO, ATP6AP2, ATP6V0C, ATP6V0D1, ATP6V1D, ATP6V1G1, ATP8A1, ATP8A2, ATP8B4, ATP9A, ATP9B, ATPSCKMT, ATR, ATXN2, ATXN2L, ATXN7L1, AVIL, AVL9, AXIN2, B4GALT3, BACE1, BARHL2, BAZ2B, BBS4, BBS7, BBX, BCAR1, BCAS3, BCHE, BCL11A, BCOR, BCR, BDNF, BEND7, BICC1, BICD1, BICD2, BICDL2, BKGD, BLTP1, BLTP2, BLZF1, BMP10, BMP4, BMPR1A, BNC2, BOC, BORCS7, BPTF, BRD8, BRD9, BRIP1, BRMS1, BRMS1L, BRPF3, BRSK2, BRWD1, BSDC1, BTAF1, BTBD1, BTBD3, BTBD7, BTBD8, BTF3L4, BTK, BZW2, C2CD2, C9orf78, CAB39, CACNA1A, CACNA1B, CACNA1C, CACNA1D, CACNA1E, CACNA1G, CACNA1H, CACNA1I, CACNB4, CACNG2, CACNG7, CADM1, CADPS, CADPS2, CALD1, CAMK2A, CAMK2G, CAMSAP1, CAMTA1, CAND1, CAND2, CAPG, CAPZB, CARM1, CASK, CASTOR2, CAT, CAVIN1, CBLB, CBS, CBX8, CC2D1B, CCDC136, CCDC171, CCDC186, CCDC43, CCDC88A, CCN1, CCN2, CCN4, CCNE1, CCNH, CCNL2, CCNQ, CCT4, CDAN1, CDC42BPA, CDC42BPB, CDH23, CDH8, CDHR1, CDK11A, CDK5R1, CDK8, CDKAL1, CDS1, CECR2, CELF1, CELF2, CELF3, CELF4, CELSR2, CELSR3, CEMIP2, CEP135, CEP170, CEP250, CEP290, CEP350, CEP95, CEP97, CEPT1, CERK, CERS6, CFAP298, CFAP65, CHAC1, CHD1, CHD1L, CHD2, CHD3, CHD4, CHD6, CHD7, CHD8, CHD9, CHEK1, CHIT1, CHN1, CHN2, CHRNA4, CIAO3, CIB3, CIBAR1, CKAP5, CLASP1, CLASP2, CLCN1, CLCN2, CLCN7, CLIP1, CLIP2, CLIP4, CLK2, CLPB, CLPP, CLPTM1L, CLSTN1, CLUH, CNDP2, CNGB3, CNIH1, CNKSR2, CNNM3, CNOT1, CNOT10, CNOT2, CNOT4, CNOT6L, CNR1, CNTRL, COBL, COCH, COG3, COG4, COIL, COL11A1, COL12A1, COL14A1, COL19A1, COL1A1, COL24A1, COL27A1, COL2A1, COL4A3, COL4A6, COL5A2, COL6A5, COL8A2, COLGALT1, COMMD3, COP1, COPS3, COPZ1, CORO6, CP, CPAMD8, CPAP, CPEB1, CPEB3, CPLANE1, CPSF3, CPT1C, CRBN, CREB5, CREM, CRK, CRTAC1, CRTC1, CRTC2, CRYBG2, CRYGN, CSDE1, CSE1L, CSMD1, CSMD3, CSNK1D, CSNK1E, CSNK1G1, CSRNP3, CTBP1, CTCF, CTDSP2, CTDSPL2, CTNNA2, CTNNAL1, CTNNB1, CTPS1, CUL1, CUL3, CUL4A, CUL4B, CUL7, CYB5R3, CYFIP2, CYLD, CYP11B1, CYP26A1, CYP2C18, CZIB, DAB2IP, DACH2, DALRD3, DAPK1, DBN1, DCAF1, DCAF10, DCAF15, DCAF5, DCLRE1C, DCN, DCP1B, DCP2, DCTN1, DCTN4, DDR1, DDX5, DDX56, DENND1B, DENND4C, DENND5B, DEPDC5, DERL2, DES, DGCR8, DGKD, DGKH, DHPS, DHX32, DHX37, DHX9, DIAPH1, DIAPH3, DICER1, DIO2, DIP2A, DIP2B, DIP2C, DIS3L, DLG1, DLG2, DLG5, DLGAP1, DLGAP2, DLX1, DLX5, DMD, DMRT3, DMWD, DMXL2, DNAAF5, DNAH12, DNAH17, DNAH2, DNAH3, DNAH5, DNAH6, DNAH8, DNAH9, DNAI4, DNAJA1, DNAJC13, DNAJC21, DNASE2B, DNHD1, DNM1, DNM2, DNM3, DNMT3B, DOCK10, DOCK11, DOCK4, DOCK5, DOCK6, DOCK7, DOCK9, DOK7, DOLPP1, DONSON, DOP1B, DOT1L, DPAGT1, DPF2, DPF3, DPH1, DPH6, DPH7, DPM1, DPP3, DPP8, DPY19L4, DST, DUOX1, DUS1L, DUSP3, DUSP6, DVL1, DYM, DYRK4, E2F1, E2F5, E4F1, EBF2, EBF3, EBNA1BP2, ECH1, ECT2, EDC4, EDRF1, EEF1A1, EEF1G, EFNB2, EGLN3, EGR1, EHMT2, EIF2AK4, EIF2S3, EIF3B, EIF3E, EIF3L, EIF4A2, EIF4B, EIF4E2, EIF4G2, ELAPOR2, ELMO2, ELOVL6, EMILIN1, EML4, EML5, EML6, EMSY, ENOX1, ENOX2, ENPP1, ENPP6, ENTREP3, EP400, EPB41, EPB41L2, EPB41L3, EPB41L5, EPC1, EPC2, EPG5, EPHA4, EPN2, EPS15, ERBB3, ERC2, ERGIC3, ERICH1, ERLIN1, ESD, ESM1, ESPNL, ESR1, ESR2, ESRP1, ESRRG, ETF1, ETFDH, ETV1, ETV6, EVI5L, EVL, EVX1, EVX2, EXOC7, EYA1, EYA4, EZH1, F8, FABP2, FAM120A, FAM135A, FAM193A, FAM193B, FAM199X, FANCI, FARP2, FASN, FAT1, FAT2, FAT3, FAT4, FAXC, FBL, FBN2, FBN3, FBXL14, FBXL16, FBXL17, FBXL18, FBXL4, FBXL5, FBXO11, FBXO21, FBXO42, FBXW7, FERMT1, FERMT2, FEZ2, FEZF1, FEZF2, FGD3, FGD5, FGD6, FGF14, FGF20, FGF6, FGFR2, FGFR3, FHL1, FHOD1, FHOD3, FIGN, FILIP1, FKBP10, FKBP15, FKBP7, FKBP8, FLI1, FLII, FLNA, FLT1, FMNL1, FMNL2, FMNL3, FN1, FNBP1, FNDC7, FOS, FOXF1, FOXI1, FOXI2, FOXL1, FOXP1, FOXP2, FOXS1, FRAS1, FREM2, FRMD5, FRMD6, FRY, FRYL, FST, FTL, FUT8, FYB1, FYN, FZD1, FZD7, FZD8, G6PC1, GABPB2, GABRB1, GABRP, GADD45B, GADD45GIP1, GADL1, GAK, GALE, GALNT1, GALNT10, GALNT13, GALNT9, GALR3, GANAB, GAP43, GAPDH, GAPVD1, GARNL3, GBX2, GDI1, GDPD5, GET3, GFM1, GFPT1, GFRA1, GGA3, GGT7, GIT2, GJA8, GJC1, GK5, GLB1L, GLIS3, GLYCTK, GM2A, GNAI2, GNAI3, GNAQ, GNB4, GNPTAB, GOLGA2, GOLGA4, GOLGA5, GON4L, GOPC, GORAB, GORASP2, GOSR1, GOT1, GPATCH3, GPBP1, GPC3, GPC6, GPD1, GPHRA, GPR161, GPR162, GPRC5C, GPX8, GRAMD4, GREB1L, GRHL1, GRIA4, GRIK2, GRIK5, GRIN2A, GRIN2D, GRIP1, GRM2, GRM6, GRM7, GRN, GSE1, GSG1L, GTF3C3, GULP1, GYG2, GZF1, H1-4, H2AX, H3-3B, HACE1, HAPLN1, HAS1, HAUS6, HBA1, HBB, HBP1, HDAC3, HDAC4, HDAC9, HDHD5, HDLBP, HEATR5A, HEATR5B, HEATR6, HECTD1, HECTD2, HECTD4, HELZ, HEPH, HESX1, HFM1, HIBADH, HIPK1, HMBOX1, HMCN1, HMCN2, HMGCR, HMGCS1, HMGCS2, HNF1B, HNF4A, HNF4G, HNRNPA3, HNRNPDL, HNRNPH3, HNRNPK, HNRNPL, HNRNPM, HNRNPR, HNRNPUL1, HOXA1, HOXA10, HOXA11, HOXA13, HOXA2, HOXA7, HOXB13, HOXB3, HOXB7, HOXC10, HOXC11, HOXD10, HPS1, HPSE2, HS3ST5, HSP90AA1, HSP90AB1, HSP90B1, HSPA8, HTRA2, HUWE1, HYDIN, HYI, IARS1, IARS2, ID2, IDH3G, IFFO1, IFFO2, IFT122, IFT140, IFT88, IGDCC3, IGF1, IGF2BP1, IGF2BP3, IGSF3, IGSF9B, IKZF1, IKZF5, ILF3, ILK, IMPDH2, IMPG2, INCENP, ING3, ING4, INSIG2, INSYN2A, INTS1, INTS13, INTS15, INTS6L, IPO4, IPO7, IPO8, IQCJ, IQGAP2, IQSEC3, IRF1, IRF9, ISL2, IST1, ITGA6, ITGA7, ITGB6, ITIH1, ITIH4, ITPR1, ITPR3, ITPRID2, ITSN1, JAK1, JAKMIP2, JARID2, JMJD1C, JMY, JPH1, JUNB, KANK1, KANK2, KANSL1, KANSL1L, KANSL2, KANSL3, KARS1, KAT7, KAT8, KAZN, KBTBD12, KBTBD8, KCNA5, KCNC1, KCNC2, KCNC4, KCNH5, KCNH6, KCNH7, KCNMA1, KCNN2, KCNN4, KCNT2, KCTD10, KDM1B, KDM2A, KDM2B, KDM4B, KDM6A, KEAP1, KIAA0825, KIAA0930, KIAA1217, KIAA1549, KIDINS220, KIF13A, KIF16B, KIF1B, KIF21A, KIF21B, KIF26B, KIF2A, KIF3A, KIF5A, KIF5C, KIF6, KIF7, KIFC2, KIRREL1, KIT, KLC1, KLHDC7A, KLHL12, KLHL13, KLHL14, KLHL15, KLHL18, KLHL2, KLHL21, KLHL24, KLHL29, KLHL30, KLHL35, KLHL5, KMT2A, KMT2C, KMT2E, KPNA6, KRI1, KRT1, KRT13, KRT15, KRT222, KRT5, KRT8, KRT80, KSR1, KSR2, KTN1, L1CAM, L3MBTL1, LAMB4, LAMTOR1, LARGE2, LARP1B, LARP4, LATS1, LCK, LCOR, LDB2, LDB3, LEF1, LGI1, LIMA1, LIMK1, LIN28B, LIPI, LIX1, LMAN1, LMAN2L, LMBRD1, LMF2, LMO7, LMOD2, LOX, LOXL2, LPAR3, LRBA, LRCH3, LRCH4, LRMDA, LRRC58, LRRC7, LRRC73, LRRTM1, LSM12, LSM3, LTAP1, LTBP1, LTBP4, LTK, LUM, LYRM9, LYST, LZTR1, LZTS1, MACF1, MAD1L1, MADD, MAEA, MAGI1, MAGI2, MAGI3, MAP2K5, MAP2K6, MAP3K11, MAP3K4, MAP3K6, MAP4, MAP4K4, MAP7D1, MAP7D2, MAPDA, MAPK10, MAPK12, MAPK8, MAPK9, MAPKAP1, MAPKAPK5, MAPKBP1, MARCHF11, MARCKS, MARF1, MARK1, MARK2, MARK3, MARK4, MAST4, MAT2A, MATN2, MAU2, MBD5, MBNL1, MBNL2, MBNL3, MBOAT7, MBP, MBTD1, MCCC2, MCM7, MCMBP, MCMDC2, MCTP2, MDGA1, MDN1, MECOM, MED12, MED12L, MED13, MED14, MED24, MED25, MEF2C, MEGF11, MEGF8, MEIOB, MEIOC, MEIS1, MEIS2, MEOX1, MEOX2, MESP1, METTL15, METTL3, METTL4, METTL6, MFN1, MFSD1, MFSD2A, MGA, MGAT4B, MIA3, MIB2, MICAL3, MID1, MIOS, MIP, MITF, MKLN1, MKNK2, MLH1, MLXIP, MMP2, MMP23B, MMP25, MMS19, MOB2, MOGAT1, MON2, MOSPD1, MPDZ, MPHOSPH8, MPPED2, MPRIP, MRM1, MRPL46, MRS2, MRTFA, MRTFB, MSANTD2, MSH2, MSL1, MSTN, MSX2, MTA1, MTCL1, MTF2, MTHFSD, MTMR7, MTR, MTSS2, MTX3, MUC5B, MUSK, MX2, MYB, MYBPC1, MYCBP2, MYF5, MYF6, MYH10, MYH14, MYL1, MYL12B, MYL2, MYL3, MYLK, MYNN, MYO10, MYO18B, MYO1B, MYO1G, MYO1H, MYO3B, MYO5A, MYO5B, MYO9A, MYO9B, MYOCD, N4BP2, N4BP2L2, N4BP3, NAALADL2, NAB1, NABP1, NADK2, NAGPA, NALF1, NALF2, NANS, NAP1L1, NAV1, NAV2, NAV3, NBEA, NBEAL1, NBEAL2, NBR1, NCAM1, NCAPD3, NCKAP5L, NCLN, NCOA1, NCOA5, NCOR1, NCSTN, NDST2, NDUFB7, NDUFV1, NEB, NECAP1, NEDD4, NEDD4L, NEFH, NEFM, NEK1, NEK10, NELFA, NELFE, NEMF, NETO2, NEURL4, NEUROD6, NEXN, NF1, NF2, NFASC, NFIX, NFRKB, NHERF1, NHSL1, NID1, NIN, NIPAL3, NIPBL, NKAIN1, NKX2-1, NKX2-2, NKX2-5, NKX2-8, NLE1, NLGN3, NLN, NLRC3, NMD3, NMNAT3, NMT1, NOD1, NOM1, NONO, NOP14, NOP2, NOS1, NOTCH1, NPAS2, NPAS3, NPAS4, NPC1L1, NPHP3, NPLOC4, NPNT, NPTN, NR1D1, NR1H3, NR4A1, NR5A2, NRAP, NRBP2, NRDE2, NRG1, NSFL1C, NT5C3B, NT5DC2, NTNG1, NTRK3, NUAK2, NUCLEOLIN, NUDT21, NUMA1, NUP188, NUP37, NUP98, NYAP1, NYAP2, OBSCN, OBSL1, ODC1, OFD1, OGDH, OGG1, OLFM3, OLIG3, OPCML, OPLAH, OPRM1, OR10D3, OSBP, OSBP2, OSBPL10, OSBPL2, OSBPL3, OSBPL5, OTOGL, OTP, OTUD7B, OTX2, OXR1, P4HB, PAK3, PALD1, PALM2AKAP2, PAM, PANK1, PANK3, PANK4, PANX2, PAPLN, PAPOLG, PARD3, PARP14, PARP6, PARPBP, PATJ, PBRM1, PBX3, PC, PCBP2, PCDH11X, PCDH17, PCDH8, PCDHGA1, PCGF1, PCGF2, PCIF1, PCLO, PCM1, PCMT1, PCNX1, PCSK1, PCSK5, PCSK6, PCSK7, PDE1A, PDE4B, PDE4C, PDE4D, PDE4DIP, PDK4, PDZD8, PDZRN4, PEAK1, PECR, PEF1, PFAS, PFDN1, PGAP3, PGGHG, PGGT1B, PGS1, PHACTR2, PHAF1, PHC2, PHF2, PHF20, PHF3, PHF5A, PHF8, PHIP, PHKA2, PHLDB1, PHLPP2, PHOX2B, PHTF2, PI4K2A, PIAS1, PICALM, PIEZO1, PIEZO2, PIF1, PIGA, PIK3CB, PIK3R1, PIP4P1, PIP5K1B, PITRM1, PJVK, PKDCC, PKM, PKP4, PLA2G4F, PLCD4, PLCE1, PLCG1, PLCH1, PLCH2, PLCXD3, PLEKHA1, PLEKHA5, PLEKHA6, PLEKHG3, PLEKHG5, PLOD3, PLXNB1, PMP2, PMS1, PMS2, PNPLA2, POLE2, POR, POU2F1, POU3F4, POU4F1, POU6F1, PPARGC1A, PPFIA1, PPFIA3, PPFIA4, PPIP5K2, PPM1J, PPME1, PPP1R12A, PPP1R16B, PPP1R1C, PPP1R3A, PPP2R2D, PPP2R5C, PPP2R5D, PPP3CB, PPP4R3A, PPP4R3B, PPP6R2, PPP6R3, PQBP1, PRDM10, PRDM13, PRDM6, PRELID3B, PRKACB, PRKAG2, PRKCD, PRKCSH, PRKD2, PRKG1, PRKG2, PRLR, PROX2, PRPF39, PRPF40B, PRPH, PRPH2, PRPS2, PRRC2B, PRTG, PRUNE1, PRUNE2, PSAP, PSD, PSMA2, PSMB1, PSMC1, PSMC6, PSMD11, PSMD13, PSME4, PTBP1, PTBP2, PTCH1, PTCHD1, PTCHD4, PTK2, PTK2B, PTK7, PTPN12, PTPRB, PTPRD, PTPRF, PTPRG, PTPRK, PTPRT, PUM1, PUM2, PURG, PUS7, PVALB, PWWP2A, PXK, PYCR2, PYGL, QSER1, QTRT2, R3HDM2, RAB11A, RAB11B, RAB13, RAB2B, RAB3GAP2, RAB42, RAB7A, RABL6, RAC3, RACK1, RAD54L, RALGAPA1, RALGAPA2, RALGAPB, RALGDS, RALYL, RANBP17, RANBP9, RAPGEF1, RAPGEF3, RAPGEF6, RARB, RASAL2, RASAL3, RASD2, RASGRF1, RASGRP3, RASSF1, RASSF4, RASSF5, RAVER2, RBBP7, RBFOX2, RBM19, RBM20, RBM26, RBM8A, RBMS1, RBMX, RC3H1, RC3H2, RCVRN, REEP2, RELCH, RETREG3, REV3L, RFFL, RFX4, RFX7, RGS1, RGS14, RGS7, RHCG, RHO, RHOBTB1, RHOT1, RHOT2, RHOV, RIC1, RICTOR, RILPL1, RIMBP2, RIMS1, RIMS2, RIN3, RIOK1, RIOX2, RIPK4, RIPOR1, RNF10, RNF111, RNF123, RNF128, RNF167, RNF207, RNF213, RNF220, RNF31, RNF4, RNF44, RNPEPL1, ROBO1, ROBO2, RPE, RPGR, RPGRIP1L, RPL10, RPL10A, RPL11, RPL12, RPL13A, RPL15, RPL17, RPL18, RPL19, RPL23, RPL23A, RPL24, RPL28, RPL3, RPL30, RPL37, RPL4, RPL5, RPL7A, RPL9, RPRD1A, RPS13, RPS15A, RPS17, RPS2, RPS20, RPS27A, RPS29, RPS3, RPS3A, RPS6, RPS6KB2, RPS8, RPSA, RPTOR, RRAGC, RRBP1, RRP12, RTRAF, RTTN, RUBCN, RUNX1, RUNX1T1, RUNX2, RUVBL1, RXRA, SACS, SALL1, SALL3, SALL4, SAP130, SAT1, SATB2, SBF1, SBF2, SBNO1, SCAMP2, SCAPER, SCG2, SCML4, SCN11A, SCN1A, SCN2A, SCN3A, SCN4A, SCN5A, SCN8A, SCN9A, SCP2, SCUBE3, SCYL1, SDF2L1, SDF4, SDK1, SDK2, SDR39U1, SEC13, SEC14L2, SEC16A, SEC63, SEMA4B, SEMA5B, SEMA6A, SEPSECS, SEPTIN10, SEPTIN11, SEPTIN6, SEPTIN7, SEPTIN9, SERBP1, SERPINA6, SERPINB2, SESTD1, SETD1B, SETD2, SETD5, SETX, SEZ6, SFMBT1, SFN, SGCE, SGSM2, SH3D19, SH3RF1, SHANK3, SHC1, SHH, SHISA6, SHISA9, SHKBP1, SHPRH, SHROOM3, SIDT2, SIK3, SIM2, SIPA1, SIX6, SLAIN1, SLC12A2, SLC12A4, SLC13A3, SLC15A1, SLC16A2, SLC17A5, SLC18A1, SLC22A12, SLC22A5, SLC24A4, SLC24A5, SLC25A19, SLC25A25, SLC25A28, SLC25A30, SLC29A3, SLC2A13, SLC30A5, SLC35A2, SLC35A3, SLC35B4, SLC35F1, SLC37A3, SLC44A2, SLC45A4, SLC47A1, SLC4A2, SLC4A4, SLC4A7, SLC5A11, SLC66A2, SLC6A13, SLC6A15, SLC6A17, SLC6A19, SLC6A2, SLC6A5, SLC8A2, SLC9A8, SLC9B2, SLCO4A1, SLIT3, SLITRK6, SLMAP, SLTM, SMARCA2, SMC1B, SMG1, SMG5, SMNDC1, SMO, SMS, SMURF1, SMYD1, SMYD5, SNRK, SNRNP200, SNRNP48, SNRPA, SNRPB, SNRPD2, SNX13, SNX25, SNX27, SNX30, SNX33, SORBS2, SOS1, SOS2, SOSTDC1, SOX1, SOX11, SOX5, SOX6, SOX7, SP2, SP5, SP8, SPAG9, SPARC, SPATA13, SPG11, SPIRE2, SPNS3, SPON2, SPTAN1, SPTB, SRCAP, SREBF1, SRGAP2, SRP72, SRPRA, SRSF10, SRSF11, SSBP2, SSBP3, SSH1, SSX2IP, ST7, STAG1, STAM, STAT3, STAT4, STIM2, STK31, STK40, STOX2, STRBP, STRN, STT3A, STT3B, STX10, STX3, STXBP2, STXBP5, SUCLG2, SULF1, SULT4A1, SUN1, SUPT20H, SUPT5H, SVEP1, SYDE2, SYNCRIP, SYNE1, SYNE2, SYNE3, SYNGAP1, SYNM, SYNPO2, SYNRG, SYPL2, SYT1, SYT6, SYT7, SZT2, TADA2A, TAF1, TAF6, TAGAP, TANC2, TAOK2, TBC1D10A, TBC1D2B, TBC1D31, TBC1D5, TBC1D9B, TBL3, TBR1, TBX15, TBX5, TCAF2, TCEA3, TCF12, TCF3, TCF4, TCP1, TDP1, TDRD1, TDRD9, TEAD1, TECR, TEK, TENM1, TENM2, TENM3, TENM4, TENT4A, TFAP2A, TFDP1, TFEB, TGFBI, TGFBR1, THAP1, THBD, THBS1, THNSL2, THOC1, THOC2, THOC5, THSD7A, THSD7B, TIAM2, TIMM17A, TJP2, TKFC, TKT, TLCD3B, TLE4, TM6SF1, TM9SF1, TM9SF3, TM9SF4, TMEM101, TMEM178A, TMEM185A, TMEM201, TMEM231, TMEM266, TMEM62, TMEM63B, TMEM64, TMEM68, TMEM88, TMEM94, TMPRSS7, TMTC4, TNIP1, TNK1, TNK2, TNKS, TNNC1, TNNI3K, TNPO2, TNPO3, TNR, TNRC18, TNRC6A, TNRC6B, TNRC6C, TOB1, TOP1MT, TOP2A, TOP2B, TOP3B, TOPBP1, TOX3, TP53, TP63, TPD52L2, TPH1, TPM1, TPO, TPT1, TRAPPC1, TRAPPC14, TRAPPC3L, TRIAP1, TRIM29, TRIM33, TRIM55, TRIP11, TRIT1, TRPC4, TRPC7, TRPM1, TRPM2, TRPM3, TRPM7, TRPV6, TRRAP, TSC22D1, TSHZ3, TSPAN7, TTC28, TTC3, TTC7B, TTN, TTYH3, TUBA1A, TUBB, TUBB2B, TUBB4B, TUBE1, TUBGCP6, TUT4, TUT7, TVP23A, U2AF1L4, UBA3, UBALD1, UBAP2L, UBC, UBE2O, UBE2QL1, UBE3B, UBE4B, UBR3, UBR4, UBR7, UBXN6, UCHL1, UCHL3, UCK1, UFSP2, UGGT2, UHRF2, UNC13C, UNC13D, UNC5D, UNC79, UNC80, UNKL, UPF2, UQCC2, UQCRC1, USF3, USP15, USP31, USP33, USP34, USP35, USP36, USP4, USP43, USP45, USP47, USP53, USP54, UTP14A, UTP4, VAC14, VARS1, VASP, VAV3, VEZF1, VGLL4, VIM, VIPR1, VIRMA, VNN2, VPS13A, VPS13B, VPS13C, VPS13D, VPS16, VPS25, VPS26C, VPS37A, VSX2, VWDE, WAPL, WARS1, WASHC4, WASHC5, WDFY3, WDPCP, WDR11, WDR17, WDR19, WDR20, WDR26, WDR35, WDR44, WDR45, WDR81, WDR90, WDR91, WIPI1, WIPI2, WIZ, WLS, WNK1, WNK2, WNT16, WNT5A, WNT8B, WSCD2, WWC1, WWC2, WWC3, XBP1, XIRP2, XPO1, XRN1, YAP1, YARS2, YBX1, YWHAG, ZBTB11, ZBTB18, ZBTB44, ZBTB47, ZBTB49, ZBTB7C, ZC3H12B, ZC3H13, ZC3H14, ZC3HC1, ZCCHC14, ZCCHC8, ZDHHC14, ZDHHC16, ZDHHC8, ZFAND5, ZFHX4, ZFX, ZFYVE16, ZFYVE26, ZIC4, ZIC5, ZMAT2, ZMIZ1, ZMYND11, ZMYND8, ZNF106, ZNF148, ZNF263, ZNF292, ZNF366, ZNF384, ZNF462, ZNF48, ZNF608, ZNF638, ZNF654, ZNF687, ZNF800, ZNF827, ZNRF3, ZSWIM6, ZSWIM8, ZZEF1, ZZZ3
Column: Table_1.XLSX-S1-Unnamed_5
Caption: This approach led to the identification of 5248 5′HCEs (**Supplementary Table 1**)  Click here for additional data file

Genes (47): BARHL2, CERS6, CUX1, DLX1, DLX5, GBX2, HESX1, HNF1B, HOXA10, HOXA11, HOXA13, HOXA2, HOXA4, HOXA5, HOXA7, HOXB13, HOXB3, HOXB5, HOXB7, HOXB9, HOXC10, HOXC11, HOXC4, HOXC5, HOXC6, HOXC9, HOXD10, ISL2, MEIS1, MEOX2, MSX2, MYB, NCOR1, NKX2-1, NKX2-2, NKX2-5, NKX2-8, OTX2, PHOX2B, POU2F1, POU3F4, POU4F1, POU6F1, SATB2, SIX6, TSHZ3, VSX2
Column: Table_1.XLSX-S3-Unnamed_5
Caption: This approach led to the identification of 5248 5′HCEs (**Supplementary Table 1**)  Click here for additional data file

Genes (190): ABCC1, ABI2, ACAD9, ACADS, ADAM10, ADCK1, ADK, AKAP13, ALPK1, AMD1, ATM, ATP2A3, ATP5F1A, ATP5MC3, ATP6V0C, ATP6V0D1, ATP6V1D, ATR, BCR, BMP4, BMPR1A, BRSK2, BTK, CAMK2A, CAMK2G, CASK, CCNE1, CCNH, CDC42BPA, CDC42BPB, CDK5R1, CDK8, CDS1, CEPT1, CERK, CLK2, CNKSR2, CSNK1D, CSNK1E, CSNK1G1, CTBP1, DAPK1, DDR1, DGKD, DGKH, DLG2, DNM1, DPAGT1, DUSP3, DUSP6, DYRK4, ECH1, EIF2AK4, ENPP1, EPHA4, ERBB3, EVI5L, FGFR2, FGFR3, FLT1, FYB1, FYN, G6PC1, GAK, GALE, GIT2, GK5, GLYCTK, GNPTAB, GOLGA5, GPD1, HIPK1, HMCN1, ILK, JAK1, KCNH5, KCNH7, KSR1, KSR2, LATS1, LCK, LIMK1, LTBP1, LTBP4, LTK, MAGI1, MAGI3, MAP2K5, MAP2K6, MAP3K11, MAP3K4, MAP3K6, MAP4K4, MAPK10, MAPK12, MAPK8, MAPK9, MAPKAP1, MAPKAPK5, MARK1, MARK2, MARK3, MARK4, MIP, MKNK2, MON2, MTMR7, MUSK, MYLK, MYO3B, N4BP2, NANS, NDUFB7, NDUFV1, NEK1, NF2, NIN, NMNAT3, NPAS2, NPAS4, NRBP2, NTRK3, NUAK2, OBSCN, PANK4, PAPOLG, PC, PDK4, PECR, PGS1, PHKA2, PI4K2A, PIK3CB, PIK3R1, PIP5K1B, POLE2, PRKACB, PRKCD, PRKD2, PRKG1, PRKG2, PRPS2, PTK2, PTK2B, PTK7, PTPN12, PTPRF, PTPRG, PTPRK, PTPRT, PXK, REV3L, RIOK1, RIPK4, RNPEPL1, RPRD1A, RPS6KB2, SBF1, SBF2, SCYL1, SMG1, SMG5, SNRK, SRP72, SSH1, STK31, STK40, TAF1, TAOK2, TEK, TGFBR1, TJP2, TKFC, TNK1, TNK2, TNKS, TNNI3K, TOP2A, TPO, TRPM7, TRRAP, TTN, TUT4, TUT7, UCK1, UQCRC1, VARS1, WNK1, WNK2, ZMYND8
Column: Table_1.XLSX-S3-Unnamed_14
Caption: This approach led to the identification of 5248 5′HCEs (**Supplementary Table 1**)  Click here for additional data file

Genes (40): BARHL2, CUX1, DLX1, DLX5, EVX1, FYN, GBX2, HESX1, HIPK1, HNF1B, HOXA1, HOXA13, HOXA2, HOXA4, HOXA5, HOXB7, HOXB9, HOXC10, HOXC11, HOXC4, HOXC5, HOXC6, HOXC9, HOXD10, ISL2, MEOX2, MSX2, MYB, NKX2-1, NKX2-2, NKX2-5, NKX2-8, OTX2, POU2F1, POU3F4, POU6F1, RBMX, SATB2, SIX6, TSHZ3
Column: Table_1.XLSX-S5-Unnamed_0
Caption: This approach led to the identification of 5248 5′HCEs (**Supplementary Table 1**)  Click here for additional data file

Genes (16): DLX5, HIPK1, HOXA1, HOXA10, HOXA5, HOXA7, HOXB13, HOXB3, HOXB7, HOXC4, HOXC5, HOXC6, HOXD10, ISL2, POU2F1, SIX6
Column: Table_1.XLSX-S6-Unnamed_0
Caption: This approach led to the identification of 5248 5′HCEs (**Supplementary Table 1**)  Click here for additional data file

Genes (23): BARHL2, CUX1, DLX1, FYN, HIPK1, HOXA10, HOXA13, HOXA2, HOXA5, HOXA7, HOXB13, HOXB5, HOXB7, HOXB9, HOXC4, HOXC6, MYB, NKX2-1, NKX2-2, POU6F1, RBMX, SATB2, TSHZ3
Column: Table_1.XLSX-S6-Unnamed_3
Caption: This approach led to the identification of 5248 5′HCEs (**Supplementary Table 1**)  Click here for additional data file

Genes (14): FYN, HOXA1, HOXA10, HOXA13, HOXA4, HOXB3, HOXC10, HOXC4, HOXC5, HOXC6, HOXC9, NKX2-5, POU2F1, RBMX
Column: Table_1.XLSX-S7-Unnamed_0
Caption: This approach led to the identification of 5248 5′HCEs (**Supplementary Table 1**)  Click here for additional data file

Genes (8): FYN, HOXC10, HOXC11, HOXC4, HOXC5, HOXC6, HOXC9, RBMX
Column: Table_1.XLSX-S7-Unnamed_3
Caption: This approach led to the identification of 5248 5′HCEs (**Supplementary Table 1**)  Click here for additional data file

Genes (7): HNRNPM, HOXC10, HOXC4, HOXC5, HOXC6, HOXC9, RBMX
Column: Table_1.XLSX-S7-Unnamed_5
Caption: This approach led to the identification of 5248 5′HCEs (**Supplementary Table 1**)  Click here for additional data file

Genes (81): ANXA1, APOBEC3C, CCDC33, CDC5L, CIRBP, CLK3, CMTM6, CNBP, CNNM3, CSNK2A1, DDX41, ESR1, ESR2, FOXL2, FOXM1, FOXS1, FUS, FXR2, GSTP1, HNRNPA0, HNRNPA1, HNRNPC, HNRNPD, HNRNPF, HNRNPH1, HNRNPH2, HNRNPK, HNRNPUL1, IFIT3, JAK2, JUN, KHDRBS1, KHDRBS2, KHDRBS3, LNX1, MAGOHB, MAP1LC3A, MAP1LC3B, MATR3, MYPOP, NAB2, NABP1, NBEAL2, NFE2L2, NFKB1, NR2F6, NYX, PCDHB14, PPP1CB, PPP1CC, PRPF31, PRR3, PTPN11, RAMAC, RB1CC1, RBM3, RBM7, RBMX, RBMY1A1, RBMY1E, RBMY1F, RBMY1J, ROBO3, SF3A2, SNRPA, SNW1, SOCS3, SORBS3, SPICE1, SRPK3, SRSF3, SRSF9, STAT5A, TRA2B, TUBA1A, USP45, USP6, VCAM1, YBX1, ZC3H18, ZCCHC7
Column: Table_1.XLSX-S8-Unnamed_0
Caption: This approach led to the identification of 5248 5′HCEs (**Supplementary Table 1**)  Click here for additional data file

Paper: PMC7484617
